Paper: PMC5363563
Gene lists read by software from the paper's tables and supplementary files (Rummagene). Names were converted to human gene symbols, whatever the organism studied; row order is not kept.

Column: oncotarget-07-76966.nxml--Symbol
Caption: a final concentration of 5 ng/μl. Quantification of gene expression for 10 genes (Table **3**)  Primer details for the analyzed genesGAPDHTNFSF11(RANKL)TNFRSF11B (OPG)CTSKPTHR1SPI1IL6IL1bMMP1MMP13
Genes (8): MMP1 GAPDH TNFSF11 SPI1 CTSK PTH1R MMP13 IL6
